Source: Rummagene, which extracts columns of genes from supplementary tables. Genes are given as human symbols even where the study used another organism, and not in the table's order.

Genes (35): BCL2, ERN1, NEK1, CSF1R, CACNA1H, F2R, PIM1, EGFR, DRD3, ADORA3, CNR1, MTNR1B, CCR5, HTR1A, CCR3, GRK2, BACE1, MTNR1A, DRD2, BAD, CTSL, MCHR1, HSD11B1, HTR6, CTSV, FLT3, F10, SLC6A7, ALOX5, ACACB, ERBB2, DRD4, GRM5, BCL2L1, PARP1
Column: ao3c10351.nxml-Table_4-common_name

Paper: PMC11007772
